Gene lists read by software from the paper's tables and supplementary files (Rummagene). Names were converted to human gene symbols, whatever the organism studied; row order is not kept.

Genes (1738): NYAP2, AKAP6, ITPR2, SNAI2, FOXN3, WDR13, KIAA1671, TIFA, CADM3, ZNF584, HYCC2, PPP1R35, CLSPN, GFPT1, MT1F, OLFML3, NPY2R, RNF144A, GPSM1, WDR90, DLGAP2, NID1, ZBTB33, HS6ST3, DCN, GPR162, GABPB1, CA11, CSRP1, APBA1, CHST2, APLP1, KCNAB3, IQCE, HLA-DRA, LTBP3, SMKR1, ATP11A, ATP2B3, SSBP4, MOK, PGAP1, ZNF676, PDCD2L, H2AJ, CDKN2C, PHACTR3, ZNF737, LRRC8C, TRAK2, SLC2A3, CD151, FOXP4, ECEL1, ZBTB45, L3MBTL4, MRPL23, ETFB, ZNF141, ACSL1, MICAL2, SNX14, ROBO3, STRIP2, HACD1, TBX20, RCOR2, SLC25A22, TCF4, CD58, CAP2, SNX10, FAM171B, CHRM3, RAB3C, PTBP2, TEX22, ATP2B4, PCDH17, STS, ACE, NOAZFP, NCALD, BRD10, TRPM3, KIAA1549L, HSPB6, C8orf58, ADAM19, DENND2A, ASIC4, LPAR1, MYBL1, SRGAP1, CCDC28B, STAT5A, PDIA5, SGCZ, MTARC2, TCN2, PCK2, LRRTM1, PPM1L, DCLK1, ATP8A1, LRRC7, ITGBL1, FRY, ACER3, DRGX, SEMA4B, ADARB1, SPARC, SORCS2, TDRP, H2BC12, SLCO3A1, MARCHF9, SCRT1, PPP2R2B, RAPGEF4, PAQR6, GUCY1B1, ARHGAP29, GSN, GADD45B, RASSF8, TEDC2, SPARCL1, TMED8, SORCS1, DKK1, ARID3A, TMTC2, GYPE, EIF1AY, IFITM3, PIGK, PRSS27, GTF2B, PCDH18, PRKCA, CACNA2D1, TMEM45A, SCN9A, ZNF727, IMPDH1, ABLIM1, KLHL36, FBXO17, TAF13, CASP8, TENM3, GDAP2, SFMBT2, RRP1, KCNQ2, TRABD, YBX3, NDUFS7, YBEY, HOXD9, CD74, CCDC106, GNAQ, EIF3K, SPATA6, KAZALD1, AOX1, CENPC, ADAMTS2, GABRB3, JUN, MBOAT2, ABCG1, TNPO1, MALL, PTAR1, EAF1, GRK5, GAB1, COPZ2, NUBP2, TP53I13, KCNG1, TPD52, FAM199X, TUBB4A, KATNB1, SCYL1, MEGF10, MMP15, PLEKHF2, ADGRG6, CHIC1, PLK2, ZFHX3, IFT25, LDB2, NPR1, VEGFB, DACH1, MAP3K20, PXDNL, ZNF326, KCNAB1, PDK3, RSPRY1, ALCAM, ITGB3BP, PNMA3, KIFC3, SERBP1, DDT, ADGRB1, PPFIA4, THBS3, ZMAT3, IL20RB, RARB, FER, PABPC4L, CD200, SPTSSB, TTC9B, ADAMTS3, TBX1, NMNAT2, CTTNBP2NL, GTF2A1, CPEB4, SNED1, LINGO4, CAPG, UBXN7, FGF11, DIPK2A, USP9Y, ZFYVE9, KLHL25, RNF152, TSPAN4, NFKBIE, POLR2L, PID1, OSBPL8, SYT9, KHDRBS3, CCN2, KIT, LPAR2, DKK2, ST6GALNAC3, GFRA1, CCND1, ARID3B, GALNT16, CORO2A, KRABD4, NFIB, EIF5A2, QPCTL, PLEKHA7, NUDT1, CRLF1, CRYL1, CCDC3, SLC29A2, PRRT4, EEF1A2, SLC1A3, CHN2, CYP2J2, DPF3, TNIK, CXADR, ADGRL2, CPNE2, OTULINL, KIAA1549, SIK1, ADRA2A, PARP14, ARC, VAT1L, FCSK, SH3RF3, PLTP, ACTA2, EFNA3, HLA-E, ABCA12, LYZ, SCGN, VASH1, TUT4, RAPH1, PMP22, TSPAN13, ADGRB2, NDUFB7, TGFBR1, ONECUT2, FJX1, ARHGEF28, ZNF804A, SNX7, FICD, DSEL, PACS1, NMT2, BCL2L12, LRRCC1, TMC6, CDC14B, ZZZ3, CYSLTR1, SERPINE1, GPR158, ARMC9, BCL7C, NFKBID, BMP4, VSTM4, GRIA4, MBNL2, TLN2, NEFH, CORO6, KIDINS220, DLC1, CA9, UNC5A, SLC30A7, PRR36, DEPDC1, APOC1, XYLT2, RASSF7, FNDC3B, RAVER2, ACBD7, C1QTNF1, SNCA, KCNK10, SLC2A13, RBP1, HSPB8, SYT13, FAM111B, DENND6B, LSS, RECQL4, BCAT2, ISYNA1, PLCB2, MT1E, NR4A3, HDAC10, PYCR2, CYB5D2, SIPA1, CTSS, NTNG1, SLC35A3, TRAM2, DOC2A, SIX3, CPEB3, NECTIN3, RIIAD1, SIPA1L1, TNXB, FGFR2, INSM2, SPON1, AMOTL2, CHTF18, PLBD1, RRBP1, RNH1, CHCHD6, MAP3K5, ABCD3, MRPL4, ID1, FOXC1, FCGRT, DIAPH2, MIPEP, CDH7, ROR1, SVIL, NIPSNAP3B, CYP27C1, GPR50, RGS2, RBM43, TMEM108, IER5L, TMEM130, LAMTOR2, SLC39A13, PDE6B, SORBS2, ZNF365, THBS2, MAP3K6, AJUBA, SEZ6L, ARHGAP24, INSYN1, MGAT5, COMTD1, TRMT13, ARHGAP5, ARHGAP33, PAM, ARHGAP6, MSN, NUDT10, FRRS1, SRCIN1, ADAMTS7, BRSK2, BTBD7, CHRM2, RAB20, C9orf72, RICTOR, KCTD16, CNTNAP2, PLPPR5, ADAMTS9, MTA1, GRM8, FERMT1, GAS7, DDC, GYS1, TEAD1, B3GALT1, KIF5C, EFCAB3, ZSWIM6, RABGGTB, NKX3-1, NDUFS8, ZNF83, ADAM12, CITED2, PBX4, TRPA1, CNTN4, SLC18A1, RNF157, SMPDL3A, RGS19, CLMN, CBLN1, TFEB, STOX1, MARCHF4, ZP3, VGF, RNF135, SPHK1, PRKAG2, ZYG11B, EPHB3, TEX36, FZD1, INPP5E, NPTX2, ESYT3, C16orf86, KCNK1, MTF2, RGS14, BDNF, FAM241A, BACH2, AARS2, NFATC4, VIPR2, PPP1R3B, ERFE, ME3, TES, LRP3, CORO1A, TSPAN5, JAKMIP1, SLC47A1, CEP44, EPAS1, TRAPPC6A, USP33, LTBP4, NFIA, CLASRP, ACP3, OSCP1, NOTCH3, SRPX, SREBF1, GPATCH2L, CDH18, NT5C, SMPD2, SASH1, PFKL, EYA1, S100A4, TYW3, LZTR1, CLCN5, LRRC2, LGR5, ZNF688, IQSEC2, ACTG2, CALHM5, DPM3, TERT, CLVS2, DNAH2, RNF130, BOC, PARP4, CTH, SLC6A9, PIH1D1, UBE2E2, FAAP100, MRC2, LRIG1, SCRN2, PTX3, CTXN1, HMG20B, THSD4, ARID5B, RPS9, BAHCC1, SGSM1, CCDC149, BCL11B, MMP9, ZNF692, MYOZ3, IL27RA, SLCO4A1, BLK, CHODL, ELMO3, TCF7L2, RAB36, USP44, WDR86, CYLD, KCNMA1, S1PR1, MRPL38, GPNMB, MOB3B, AKR1C1, MAP7D2, FGF1, S100A16, CHCHD10, RB1CC1, LMF1, SYTL4, POU2F2, ITGA11, WDR24, MYLK, USP24, CERT1, CORO2B, BEGAIN, FGL1, CDKAL1, ARHGAP18, EGFR, ODAM, ZNF644, ACSS2, MBOAT1, IRF3, PDZRN3, ULBP3, LDLRAD4, MAP3K2, ZFHX4, KANK4, CPLX3, POLR3B, LRRC8B, IFI30, TMT1B, ALDOC, PKNOX2, SMAD3, FBXO8, ARRDC2, DDX3Y, ENOX2, RRAS, CTSF, TWF2, NEGR1, NABP1, PACSIN3, RGS13, TOR2A, RPS6KA5, CYSTM1, GREM1, FOXN4, CDK18, NSG1, SSTR2, LMO1, CERS6, RFK, FRMD4A, RPS6KA4, PPDPF, DNAH14, HDAC9, SYNJ2, BDKRB2, AGTRAP, CPZ, NEK1, CPE, ZNF439, NPAT, SYNGR2, ZBTB7C, EFNA2, CHRM1, DGKB, MMP16, GJA1, PROK2, CPLX2, CDC42EP1, APRT, TRMT1, DENND5B, HYLS1, TMEM176B, SERINC5, FKBP11, HHEX, CACNA1H, PNPLA8, TSPAN18, B3GALT5, RGS17, ARRDC4, SHOX2, SNX18, LRRC23, MIER1, ARHGEF12, GAL, LCP1, EEIG2, GNB4, ACADS, NUFIP2, STARD8, MCHR1, COL6A6, HMOX1, PTGS1, FBF1, KIRREL1, TMEM42, LMCD1, KBTBD8, ACO1, NCOA1, PWWP2B, LONRF2, NMI, P3H2, RBM42, TBC1D12, FBXO38, NDUFA13, REEP4, ADPRH, KCNH5, PBRM1, CACNB1, MTMR11, DYNC2H1, PSEN2, TRIM47, VSNL1, CFAP300, SORBS1, DOCK10, TCF7L1, ETS2, STX10, RBMS3, DUSP4, FOXO1, TIMP1, ARHGAP28, EFCAB14, TPM2, RELL1, PRMT6, DMTN, ITPRIP, ISLR2, SDHAF1, HOXC10, JAZF1, COL4A2, LMO3, BBLN, C1orf159, RSPO4, LGR4, TCIRG1, IL4R, JOSD2, ZNHIT6, HOXD10, MTUS2, PEX16, CNTFR, GRIP1, NRROS, SPATA18, RASL11B, ELAVL4, MGMT, SIGIRR, TIMP3, VWDE, MCAM, SEMA3D, RAB8B, HID1, MMP11, LUM, EVA1A, CNKSR2, GPR27, GRIK5, CELF3, CACNA2D3, N4BP2, COL13A1, EPN1, MAGI3, IRF2BP1, CACNB2, SLAIN1, DPY19L2, MSI1, CORO1B, SEMA4A, GNPTAB, TMEM229A, RBPMS2, NEK6, LINGO1, TONSL, SLC16A14, CUEDC1, SRRM4, DOCK6, MRPL55, PPP1R3C, SMOC1, LAMP5, PTGES2, MTUS1, NME4, FIGN, DNAJB2, P4HA2, FGD6, STRA6, RHOC, PRSS23, STC1, ABTB3, ZBTB18, GNAI1, ERF, SARS2, ADAMTS19, LRRC40, SESN3, TICAM1, CERS1, NOP53, NUAK1, GPAA1, SLC25A24, FKBP8, FAM131A, COL3A1, XPNPEP2, NAB2, NFKB2, PSMG4, IGSF3, BCL10, HEATR5A, NPR3, ZSCAN18, CHIT1, TRIM41, RPAP2, HIVEP2, GFUS, SH3GLB1, PDLIM1, FHAD1, LIN37, EPB41, FAM162A, APLN, METTL26, NRGN, GAN, SV2C, PUS1, PARP11, TBC1D30, ITGAV, KMT2B, HIC2, AGL, ZNF334, SMARCA2, MYSM1, TMEM161A, PALMD, MAPK8IP1, MTARC1, MLLT3, SOX11, COBLL1, NCAM1, ZYG11A, TBX3, GAL3ST4, ATP10D, KCTD12, YIPF1, KLF6, EEPD1, PLEKHA4, ISOC1, SLC38A5, OBSL1, ANKH, BHLHE40, CDH11, RYBP, TFPI, TMEM9, FIBIN, CREB5, RPS4Y1, TOX3, LZTS2, LZTS3, ATP1A3, OSTF1, DLG4, HDGFL2, STK17A, PWP2, RHPN2, NUDT14, WNT5B, SLC18B1, PTPN4, MGARP, NGFR, ERRFI1, FUT9, CD163L1, ALMS1, SORT1, ASPNAT, GLMN, JAK1, LTBP1, CTNND2, TRAF1, MCRIP1, MGAT3, YJEFN3, MAP3K1, KCNC4, SLC27A3, PRKN, NLGN4X, LONP1, TNS1, CCDC18, SLC2A4RG, EDNRA, TMEM67, NCR3LG1, SERPINE2, GRAMD1A, PAFAH1B3, EVC2, FZD2, ZNF385A, NLGN4Y, PPEF1, EFNB3, FZD6, F2R, SYTL3, RAB27B, HTR4, ST8SIA3, CXCL8, ACRBP, SYNPO, GRM7, PGM2L1, SMIM45, TMEM167B, EPB41L5, ASS1, PLEKHA5, LSAMP, PLXNA2, GAREM1, IFI35, SLC35D1, IGFBP4, RAB29, CUL7, CNKSR3, CTSC, SESN2, APBB2, EML1, FAM124B, PPP3CA, CTHRC1, PRELID3A, WDR54, WDR25, CYB5R5, ENG, PRPF38A, SEMA6C, FAXDC2, PLCXD3, MMP28, VILL, RASSF1, SH3KBP1, NTRK2, SLC27A6, KLF9, CEMP1, CAMK2N1, VEGFA, COL1A1, PPARGC1B, CYP21A2, TARBP2, GNG12, NPL, CFAP20DC, FNDC10, ELMO1, CELF4, BAALC, LAMA4, ALDOA, CELF2, UNC93B1, TMEM117, MT1G, ANKS6, RARA, SLC38A11, ROBO2, ZBTB34, EPS15, PKDCC, MAOA, SLC25A1, ATP2C1, MSRA, CMPK1, SLC39A8, PPP1R14A, PTGES, KDM6B, CDC14A, ADAMTS17, CBX4, TMEM100, MYO5A, FBLN7, C1orf52, IL13RA2, ANKDD1B, EYA4, PTGIR, PLEKHJ1, RAB31, GEM, ANKMY2, PGLS, NEDD4L, ACVR1, GHDC, JADE2, SHC2, UPB1, NMU, TP53INP1, EPHA6, JUND, DSE, PPFIBP2, ABHD14B, DLL3, GPC3, CLBA1, IL13RA1, ITM2A, CDC50A, SEMA5A, TNIP2, SLC22A16, PIK3R1, LAG3, TMED5, TCEA2, POLRMT, LIFR, BRWD3, MIGA2, AMHR2, PORCN, PTPRO, WNT6, FHIP2A, ZNF574, SYCP2, SNRK, COL18A1, EXTL2, SOCS5, STAC2, CHRFAM7A, ZNF800, CHST11, GPD1L, FEV, HLX, ARHGAP10, CRYZ, CCDC61, ZFY, ETV1, SIX5, C7, FGFR1, OGDHL, ADA, NPHP1, BRSK1, C2orf81, LRRN3, SGPP2, EXOSC5, MAP9, GPX3, AMMECR1, PTEN, LAGE3, ZNF444, TLE2, OAS3, CHAC1, ZIC5, GLT1D1, ANKRD13C, C11orf96, NHERF2, PDLIM5, EFHD2, MINAR1, BMX, MBNL3, TPBG, RORB, MIGA1, USP38, TYRP1, DYRK1B, ATG4C, GDPD3, KDM5D, TBKBP1, NDC1, SLC38A10, KALRN, ATP13A1, CABP1, MFAP3L, WNK3, LAMC3, PDLIM3, RIMS3, LYN, WWC3, IL1R1, PDLIM2, HSPB1, VEPH1, CMPK2, KCNMB4, PLXNA4, FURIN, PKHD1, ZDHHC2, PLEKHH3, KCNN2, RETREG1, CREB3L2, CEMIP2, ISOC2, FAT4, ACP6, SIVA1, PLEKHM3, DUSP8, PTPRU, CACNA2D2, ANO4, PPARG, ST3GAL1, IGSF9, CCDC50, INPP5J, PER1, BAD, HILPDA, INPP5F, METTL24, TMEM200C, RAI14, SLC16A7, ATAD3A, IGFBP5, CLXN, ANKRD37, STOX2, WASHC1, SOX2, PRPH, FAM184B, DLK1, SDC1, MMD, CYBB, NSUN4, RFNG, DCBLD2, MT2A, LNPEP, SGCB, BSG, IGDCC4, MGST1, CCDC171, NPDC1, ZNF354C, FBXW9, AK5, EFNB2, SP4, TENM1, FUBP1, C21orf91, AJAP1, PLEKHA6, PKP2, MOB1B, GFPT2, TPBGL, ST8SIA2, RADIL, SRSF11, PTPRB, BTBD9, CUX2, GPT2, TRIM33, RPS28, MLKL, NR4A1, DICER1, RASEF, PARVA, CYBRD1, THBS1, ODAD4, ABHD16A, TMEM35A, WWTR1, AFF4, ZNF641, ADAM11, MAP6, VCAN, ANKZF1, PANX1, SSUH2, NCOA2, S100A11, TIMM13, REL, ROBO1, IQGAP2, PDE10A, ATRNL1, SOX9, PAPSS2, CNTNAP4, ADCYAP1R1, PDP1, WDR47, TRIM8, TRIOBP, MORN3, FGF14, FAM43B, KMT5C, HSD17B8, CPAMD8, BCHE, GXYLT2, HES1, CAPN5, MGAT4A, CDH4, GPR22, SLFN11, SLCO5A1, SHB, GPM6B, UBXN11, GCLM, STEAP3, BMF, CACNG4, PLA2G3, ASCL1, ZC2HC1A, FRMD4B, FLRT3, BLTP3B, MID1, EMB, SOX12, MAFB, AKAP12, ADGRB3, RAP1GAP2, FLNC, CCS, PPM1K, MTLN, HSPA12A, FAM241B, BACE1, CHRNA7, RPS19, ALKBH7, SCRIB, JAKMIP3, PPP1R37, CDO1, RAPGEFL1, PLEKHG4B, PAX5, SEMA3C, PTPRR, MUC1, SDC2, SESTD1, MDFI, ZNF703, EPHB4, NTHL1, KDM7A, KLHL15, PRKCSH, EMILIN1, B4GALNT3, SUGCT, MGP, USP1, EBF4, FHIP2B, DRC5, ANKLE1, PEX5L, TSPAN15, ENKD1, CROCC, COL23A1, COTL1, LRRC45, CBS, FBXW5, RERG, SHARPIN, AQP1, PDE4D, EVI5, TRMT61A, SMIM3, ZNF547, NDN, CDC7, QPRT, VSTM2L, PROM1, ARSJ, QTRT1, SH2D5, PGF, CSRNP1, DYNC1I1, SMO, SLC71A1, SLC7A2, PPM1M, HRAS, KAT2A, SCRT2, PRSS35, CRYGD, PFKFB3, DDX6, ADGRL3, RHOT2, DNAJC6, SLC12A8, ATP5F1D, SLC19A1, TNFRSF19, DVL1, DMD, CLSTN2, RAB3A, ATG9B, AHR, MIF, BHLHE41, CYP1B1, SGSM2, TMEM158, PKIA, ITGA9, IRF2BPL, PFKFB4, JMJD4, PPP1R16A, ECH1, GFRA2, CHLSN, SCN3A, ATG5, DDN, PDXK, STAT1, SERPINB6, ELAPOR1, NMB, LIN7C, PAK4, SLC35F3, HS6ST2, RSF1, TNFRSF1A, HIPK2, NOTCH2, PCSK1N, FBXO44, CLCN4, COL9A2, SIX4, KLHDC9, ALG6, SLC9A1, GCNT2, MGLL, EPHA8, SMOC2, RNF126, CBARP, STIL, MEIOB, MAST4, MRPS26, TMEM169, RAB30, SERPINH1, IL1B, SEL1L, SCN3B, PPP1R16B, TGFBI, TMEM231, HMBOX1, SAMD14, SH2D3C, TRIM61, PXYLP1, PDE4B, RPL36, CCDC57, CRABP2, CEBPB, CLGN, PENK, LIMA1, TGFBR3, RNPEPL1, RHBDF2, RNF175, RC3H2, SPRY1, PIDD1, GLMP, PAQR8, SPATA20, CRYBG3, USP25, NRG2, RAMP1, CPNE7, PRR12, ATOH8, ATP7A, GATA4, HAND1, COL22A1, AKR1C3, ALDH3B1, TCEAL7, PTPRK, SLC6A11, SELENOM, FGFRL1, FCHSD2, FMOD, TRIM67, SPATA13, EHD4, RND2, NECTIN2, HESX1, ARHGEF4, SLC7A14, VIP, RTKN, CIC, LOXL1, ADORA2B, CCDC74B, NAV2, SPATS1, RNF182, RAB11FIP5, CD47, SORBS3, AK4, DNPH1, RTN4R, FAM3A, HLA-B, PNKD, PDK1, UACA, ZDHHC14, HOGA1, PXDN, ERBB2, GUCY1A1, FNBP1L, HK2, TMEM147, SPPL2B, C6orf141, L3MBTL3, FBXL14, IL7, CNIH2, SCUBE1, ABCC3, B3GNT7, ITGA4, ZKSCAN2, AMOT, NMRK1, B4GALT5, HHAT, FMN1, NEDD9, CAPN15, TP53I3, DGKI, TMEM151B, NAALAD2, CGREF1, PLPPR3, SLIT3, RASGRP1, RIMS4, CTNNA2, HBEGF, FREM1, THAP4, MAPK8, BAIAP2, ABLIM2, TMOD2, DDAH1, CXCR4, KIAA1217, CEP112, TRIM16, PTOV1, BORCS6, ENPP2, ST6GALNAC5, SSH3, SHANK2, TTBK2, MXRA8, SLITRK6, MAN2B1, GALNTL6, NCOA7, ABHD17A, SAMHD1, MDK, AKAP7, IPMK, TDRD7, ZIC2, EZR, DNTTIP2, IL6ST, ETS1, DPP6, MICOS13, NCAM2, GALK1, SHKBP1, MOXD1, EIF4E3, ANGPTL4, CCDC74A, MARCHF11, PAG1, ALG14, FFAR2, ANGEL1, MAP2K5, CPXM1, LAMTOR4, TMOD3, APOE, MRPL28, PANK3, GLCCI1, NOVA2, PPFIA3, CNTN2, STC2, GSDMD, SPOCK1, MATN2, BICRAL, SORL1, PRRT1, HERC3, ACTN2, CALHM6, ANO6, WDR18, ROCK2, RBCK1, RFPL1, RD3, PARM1, FEZ1, CHI3L1, CACHD1, SPSB4, MAP3K10, KCTD15, DMXL2, BAG3, TMEM145, SYN3, LRRC17, PRICKLE1, RINL, ARHGEF1, CDC42EP4, ADORA1, CASP4, MKNK1, SESN1, PMVK, TMEM134, DDIT4, WDR7, NELFA, MCTP2, GAS1, PDLIM7, GATD3, GRID1, LMF2, MVD, PKN2, B3GALNT1, LIMK1, CXCL6, CGNL1, RPF1, TMTC1, SPOCK2, COA7, ACBD5, PDE9A, ID2, CCNA1, CEACAM19, COL26A1, AAK1, C1orf21, CHST1, ZNF598, LYPD6, CYP11A1, SYNDIG1, SEMA3E, HS2ST1, COL6A3, BRWD1, RNF166, MAML2, KHDC1, UNC5D, RAB40A, CAMKK1, CD24, NR3C1, MCOLN1, KITLG, TAFA4, ZNF787, HSD17B11, PCNT, C14orf39, AMDHD2, ZNF560, SNTB2, CPNE8, ZNF845, TFAP4, BNC2, REEP2, HSPG2, CA12, ENTREP3, ATF3, EPHA2, CCDC124, BTN3A2, NEURL1B, TMEM129, ELAVL2, MAP1B, UHMK1, APLNR, APOBEC3C, MOV10, PIGQ, ZNF771, NXPH1, TCF7, MNT, GALNT7, PALLD, ALDH1A3, MAPK7, CDKN1C, CCNE2, MTFP1, LYPD1, NR1D2, GFRA3, LIMD2, SLCO2A1, ACSM4, DOK4, HFM1, BCL2, PBX1, NCOA3, FAM78B
Column: 12881_2019_767_MOESM3_ESM.xls-S2_shHIF1A_HYP_vsCTR_HYP-Table_S2_shHIF1A_HYP_vs_shCTR_HYP

Genes (250): HSD17B1, TMEM101, FYN, UTP15, BECN1, SMKR1, MPP3, KLHDC8A, MGST3, CNTD1, MCM3AP, BRCA1, CSH2, S100B, MAP3K3, HDAC5, PPIH, OPTC, LMX1A, MPL, SLC60A2, KISS1, FLNC, SNRPE, PPCS, REN, DMAP1, RIMKLA, COASY, FOXN3, TIE1, ZC3H11A, SCN4A, CCR10, ACAA2, LSS, SLC6A9, POLG2, C1orf50, P3H1, MRC2, ICAM2, MILR1, STAT3, LSM12, PARP11, STRADA, RUNDC3A, NRF1, ANKRA2, PLEKHH3, TMEM106A, SOX11, WNK4, CFAP144, GOLT1A, TUBG1, CSHL1, PTGES3L, FAM171A2, NAGS, NFASC, VAT1, ATP6V0A1, DCAF7, ATXN7L3, G6PC3, CCDC136, ZNF691, EML5, CCDC47, YBEY, CNTN2, PSMC3IP, TUBG2, GRN, IPO13, SMARCD2, ZBTB7C, TACO1, SVBP, HILPDA, RUNDC1, ETV4, CTIF, CCDC24, RXRG, SMAD2, TTC8, DSTYK, FOXM1, SOX13, FTCD, ETNK2, C1orf210, COL6A2, RND2, LRRC52, METTL2B, FAM229B, LIPG, AOC2, LRRC4, CAVIN1, LAMA4, CD300LG, DYM, NBR1, FCHO2, FKBP4, FOXD1, IRF5, C18orf32, ZMYND12, DDX5, RNF144A, AOC3, SLC25A39, GARIN1B, SMAD7, SPATC1L, PCNT, MEOX1, EBNA1BP2, TSPAN9, RFPL4B, TMEM125, ELOVL1, PBX1, RETREG3, GPR65, ACE, SPATA7, SLC4A1, PPP1R15B, CDC20, SMO, LEP, CLDN19, CYB561, C21orf58, G6PC1, COL6A1, ASB16, IFI35, PYY, ERN1, IMPDH1, ATP2B4, LIMD2, TMUB2, B4GALT2, PRMT8, DHX8, LRRN2, CFAP57, ATP6V0B, PTPRF, PRRT4, OPN1SW, KCNK10, MED8, MPP2, VPS25, TMEM171, EZH1, MLX, CEP95, ERMAP, NUAK2, NAGLU, KLF17, ZC3H14, PSME3, CALU, MDM4, RSAD2, TANC2, YBX1, DPH2, DUSP3, PRR29, PIK3C2B, HROB, TUBE1, PSMC5, ARHGEF28, KDM4A, GH1, UBTF, TNPO3, ST3GAL3, ZBED6, EFCAB11, COA3, TULP3, RPL17-C18orf32, TMEM174, RHNO1, AHCYL2, ATP6V1F, LEMD1, CSH1, STRIP2, PTPN21, NRIP2, TMEM81, CCDC30, SLC2A1, GALC, PPY, TRAF3IP2, DIP2A, PLEKHA6, CMPK2, TEX2, TLK2, CD79B, TMCC2, RPL17, ARTN, RBBP5, ITFG2, GH2, TNPO1, CFAP97D1, SOST, FTSJ3, CRACR2A, GARIN1A, TSPAN33, PRMT2, DDX42, PTGES3L-AARSD1, HYI, RPL27, KCNH6, CCN6, LAX1, ARL4D, BTF3, CNTNAP1, REV3L, TDP1, RAMP2, RBM28, AARSD1, ERI3, MARCHF10, TEAD4
Column: 12881_2019_767_MOESM3_ESM.xls-S7_Genes_surrounding_14_probes-Unnamed_7

Paper: PMC6390360 (part 2 of 2)
